Paper: PMC5320441
Source: Rummagene, which extracts columns of genes from supplementary tables. Genes are given as human symbols even where the study used another organism, and not in the table's order.

Column: srep43029.nxml--Gene_name
Caption: detailed methodology14. The primers (Fasmac, Tokyo, Japan) used in this study are shown in **Table 1**  Primers Used for Quantitative Real-Time PCRGAPDHSREBP1cACCCPT1ACOCD11bCD14CD68TLR4HO1NQO1
Genes (6): CD14, CD68, GAPDH, KLK15, NQO1, TLR4
